Paper: PMC8002684
Gene lists read by software from the paper's tables and supplementary files (Rummagene). Names were converted to human gene symbols, whatever the organism studied; row order is not kept.

Column: genes-12-00431.nxml--Marker
Caption: expressed as the average percentage of positive droplets ± SD. Results are summarized in **Table 6**  Expression of surface markers using ddPCRrAT-MSCsCD29CD44CD45CD73CD90CD105
Genes (5): POU5F1 ITGA6 SOX2 NANOG ALPL

Column: genes-12-00431.nxml--Gene
Caption: expressed as the average percentage of positive droplets ± SD. Results are summarized in **Table 6**  Expression of surface markers using ddPCRrAT-MSCsCD29CD44CD45CD73CD90CD105
Genes (10): NANOG THY1 CD34 ITGB1 POU5F1 PTPRC SOX2 CD44 NT5E B2M

Column: genes-12-00431.nxml--Unnamed_0
Caption: expressed as the average percentage of positive droplets ± SD. Results are summarized in **Table 6**  Expression of surface markers using ddPCRrAT-MSCsCD29CD44CD45CD73CD90CD105
Genes (5): CD44 PTPRC NT5E ITGB1 THY1
